Source: Rummagene, which extracts columns of genes from supplementary tables. Genes are given as human symbols even where the study used another organism, and not in the table's order.

Genes (5): TLR7 TLR9 TLR3 TLR4 TLR2
Column: biology-09-00343.nxml--TLRs
Caption: TLR2, TLR4, TLR6, TLR7, TLR8, and TLR9, which become activated in response to PAMPs (**Table 2**)  Types of TLRs expressed by platelets and their role in infectionsTLR2TLR3TLR4TLR7TLR9

Paper: PMC7589078
